Paper: PMC2997327
Gene lists read by software from the paper's tables and supplementary files (Rummagene). Names were converted to human gene symbols, whatever the organism studied; row order is not kept.

Column: acel0009-1084.nxml--Symbol
Caption: overall score (with most occurrences of DE) was observed for PAF (PCNA associated factor) (**Table 2A**)  (A) Genes that were found differentially expressed with highest occurrence in both experimental groups, (B) group 1 (oxidative stress), (C) group 2 (cellular aging)(A)KIAA0101APOBEC3GMESTRRM2SYDE2TXNIPBHLHB2BICD1CYP51A1HMGCS1SKP2SLC1A4TCF8C20orf129CD302IFI44LPDGFDRUNX1TCEA3TSPAN2
Genes (20): HMGCS1 PDGFD APOBEC3G ZEB1 TCEA3 RUNX1 BICD1 BHLHE40 CD302 IFI44L MEST RRM2 SACK1D SKP2 SLC1A4 CYP51A1 TSPAN2 SYDE2 TXNIP PCLAF
